Source: Rummagene, which extracts columns of genes from supplementary tables. Genes are given as human symbols even where the study used another organism, and not in the table's order.

Genes (18): ACO2, MDH1, CPS1, LAP3, CAT, HSPA1A, PRDX5, HSPA6, HSPA8, GSTA1, PDIA4, ENO1, RGN, ALDH2, SORD, PDIA3, GLUD1, OAT
Column: fphys-10-00661.nxml--Gene_symbol
Caption: stress, amino acid metabolic process, Glycometabolism, TCA metabolic process and urea cycle depicted in **Table 7**  Part of differential expression protein spots by MAIDI-TOF-TOFRGNGSTA1PDIA4PDIA3PRDX5CATHSPA1AHSPA8HSPA6ALDH2GLUDLAP3OATCPS1MDH1ACO2ENO1SORD

Paper: PMC6548822
